Source: Rummagene, which extracts columns of genes from supplementary tables. Genes are given as human symbols even where the study used another organism, and not in the table's order.

Genes (282): IL10, HDAC7, HSPB1, NUP133, ZEB2, FCRL5, CCDC107, INSIG1, RGS2, FOSL2, HLA-DPA1, ZNF703, MAP4K3, ATXN1, SLCO4A1, LPCAT1, PGAP1, CARD11, PTGER4, MAP3K8, FAM177A1, DUSP1, HSPE1, BACH2, CARHSP1, LYRM4, RGS1, LHPP, DUSP2, TOX2, MCL1, RBPMS2, JUN, NR4A2, GPR137B, ACOT9, AUTS2, SYT1, SH3GL1, NSMCE3, SPON2, SYTL3, OTUD1, SPATA13, NOP58, ZCCHC2, GMNN, NKG7, ATF3, CST7, LGMN, ZNF318, CEMIP2, RIN3, DRAM1, SYAP1, RGS13, MT-CO1, CLEC2D, MT2A, SH3BP2, CD22, ITGB2, H2AJ, LGALS1, POLR2A, SLC38A1, TXNDC5, FOS, SH3TC1, CBR1, LILRB2, MYOM2, TERF1, TP53I11, ISCA1, TSPYL2, BAIAP2L1, JUNB, CD86, H3-3B, GABARAPL1, NR4A3, APMAP, ZNF184, GRN, GYPC, CCNH, BCL6, MIDEAS, CHRNE, CHST2, FTH1, HLA-DRB5, ALOX5AP, SAT1, RBKS, PPP1CB, SACS, CMIP, BCL7A, ADAM28, MAPRE2, CD79A, TGFB1, ST6GAL1, ZNF331, B4GALT1, GSTP1, PHACTR1, AIRE, CHST15, ATAD3B, CTR9, FCRLA, PLEKHA2, RPS27L, HES4, CEP170, RNF130, CHMP1B, LRRC32, LITAF, SDCBP, RRBP1, TMSB4X, PRPSAP2, LILRB1, DNMBP, ARL4D, CLIP1, SERTAD3, POLB, TIMP1, TYMP, ASAH1, WDR37, RNF19A, HMCES, HEXB, ZBTB32, SERF2, DUSP4, CD74, FOSB, JAZF1, RTN4R, FCRL3, ETS1, IFITM1, IAH1, TUBA4A, SERPINB1, SRGN, PRNP, IFITM2, TPM4, CD19, HSPD1, USP36, CCR6, EPOR, PSAP, NANS, ST8SIA4, DDIT4, SAMSN1, NIN, VPS26B, NRROS, TRIB1, MYO9B, ZFP36, RFTN1, LMNB2, BANP, NGLY1, CD72, SEMA4D, PABPC4, GPR18, PTPN22, LY9, SH2D2A, RNF144B, CREM, RGCC, TTC3, LGALS8, SERTAD1, B2M, SEC61B, ADGRE5, SLAMF7, SOX4, HLA-DPB1, CD68, ISG15, RAB8B, HCST, CMSS1, H2AZ1, VASN, UGCG, IRAG2, CASP9, TACC1, NCR3, GNB5, TLE1, PGRMC2, HLA-A, GFOD1, EOLA1, CKAP2, CD164, KPNA2, GZMM, H1-10, RHOB, BORCS5, HLA-DRA, PIKFYVE, RANBP2, ST3GAL1, DBF4, HLA-DRB1, SIT1, SGK1, CREB5, ITGB7, WIPF1, ATP1B3, PEA15, TUBB6, PKIG, ARHGDIB, MAP1LC3B, MXI1, MYLIP, HOPX, MAD1L1, AKT2, BCL2, CD83, BLVRB, TSEN54, RNF141, HLA-DQA1, DUSP5, NFKB1, IDI1, PRKX, ENC1, METRNL, ITGAX, IL16, ADARB1, PFKL, EIF2AK3, UBASH3B, CERS6, CNIH1, TENT5A, CDK2AP2, ESYT2, DTX1, ORAI1, CYRIA, ATP5IF1, MICAL1, PBX4, CHLSN, MS4A1, AKAP13, LRRFIP1, CRY2, NAMPT, PAG1, TNFRSF1B, SLC2A3, KBTBD8
Column: mmc3.xlsx-C3_up_vs_C5-up
Caption: upregulated or downregulated in pairwise comparisons of the three clusters (Figures 3C and 3D; **Tables S5**)  Table S5. Differentially expressed genes between clusters 3, 5, and 6, related to Figure 3

Genes (144): PSMB9, SEMA7A, CD40, PFN1, PGLS, MIF, PDLIM1, RPLP0, CDKN2D, HERC5, CHCHD10, TUBB, CAPG, DUSP22, KLK1, TUBB4B, PIM1, SH2B2, CD70, SP110, RPS12, PELI1, NFKB2, S100A10, RPS2, CLIC1, TRAF4, CSK, TMSB10, IFIT2, SUB1, CD82, CORO1A, MZB1, C11orf96, GNG3, BLK, SEMA4B, DUS2, CD69, SOCS1, CD53, RPS19, GSN, ZFP36L2, GPR183, RPS8, JCHAIN, CUTA, ARPC5, MARCKS, LTB, POU2AF1, IFIT1, TKT, PSME2, CRIP1, NT5C, SOD2, MYADM, PARVB, CPNE5, RGS19, ARPC1B, TXN, MYC, ZFP36L1, CDKN1A, RUBCNL, RPS18, ZNF296, IER2, EGR1, RASGRP2, SELL, CCDC50, CPEB4, RIPOR2, PPP1CC, SEL1L3, PTPN6, PPP1CA, HSP90AB1, TNFRSF13B, CXCR5, PIH1D1, LIMD2, SMAGP, TXNIP, CD24, VIM, HRK, YBX3, TNFAIP8, UBR7, ANXA4, PIM2, UCP2, MYL12A, MNDA, KLF10, RPLP1, TNFSF10, ANXA2, CD79B, COX5A, BCL3, ZBP1, PPP1R14A, NFKBID, RPS6, ATP5F1E, CMTM7, AHNAK, GDPD5, PIM3, SHMT2, SPOCK2, DDAH2, FAM107B, EEF1A1, FBXO32, TLE5, MRPS6, TAGLN2, TMEM123, PPP1R18, NFKBIA, TOR3A, TMEM154, NME2, HSP90B1, CXCR4, S100A6, VASP, RAB31, PLAC8, RAC2, RALGPS2, YWHAH, HSPA8, IRF1, LY6E, GLUL
Column: mmc3.xlsx-C5_up_vs_C3-Gene

Genes (104): CD164, RPS27L, PPP1CC, CNFN, CKAP2, LGMN, PLEK, NKG7, BACE2, CD82, DUSP4, ACP5, EEA1, SNN, CLIP1, RAC2, GRN, FCRL3, MYO9B, OAZ1, SERF2, RILPL2, ORAI1, CDC42EP3, S100A10, ALOX5AP, SYT1, MEF2C, SLAMF7, CAPG, TNFRSF13B, SUB1, PBX4, KYNU, CTR9, HLA-DRB5, RPS19, JPT1, CD68, PRPSAP2, CD52, EBI3, ARPC3, HSPE1, CTSH, NAA38, DTX1, IAH1, CD86, ARPC5L, H2BC12, FCRLA, PFN1, HLA-A, PKM, COTL1, DUSP2, LSP1, GSTK1, GPR137B, CORO1A, CRIP1, IRAG2, TALDO1, SH2D2A, LITAF, CD99, COX5A, SRGN, CNIH1, TMEM156, MCOLN2, TESC, NOP58, NCR3, ARPC1B, PLD4, ATP5F1E, WIPF1, TYMP, TMSB4X, MS4A1, HLA-DQA1, GNG2, KPNA2, CD19, ENO1, UGCG, LCP1, SLC38A1, HCST, ZBTB32, ITGB2, HOPX, GZMM, ASAH1, GAPDH, COBLL1, EVL, ITGB7, LTB, IRF8, CST7, RNF141
Column: mmc3.xlsx-C3_up_vs_C6-Gene

Genes (115): NR4A1, BORCS5, CXCR4, RGCC, HES4, RTN4R, SLA, MXI1, GABARAPL1, LAT2, MIDN, ID3, BLVRB, RRBP1, CDKN1A, CD79A, TUBB6, LRRFIP1, RSAD2, LRRC32, PPP1R14A, WARS1, CHRNE, LY6E, IL21R, HERPUD1, OTUD1, PRXL2C, UBASH3B, DUSP1, MYLIP, MYOM2, SLAMF1, H2AZ1, S100A6, XBP1, AREG, USP36, CD72, PELI1, NFKBID, TUBA1A, SPIB, MX1, CD83, CARD11, CEMIP2, BCL7A, IQSEC1, SOX4, JUN, ATP1B3, VIM, LILRB2, KLF2, ARL4A, LMNA, PTGER4, SH3GL1, SAT1, BCL11A, SLCO4A1, TGFB1, STX11, BACH2, OASL, SPON2, TUBB4B, SERTAD1, ZNF395, DDIT4, ATF3, TP53I11, HSPB1, SLC25A37, ADAM28, RTP5, GFOD1, CASP9, PHACTR1, CHLSN, MID1, EMP3, ST3GAL1, RHOB, KLF3, P2RY8, FOSB, VSIR, TUBA1B, CDKN2D, ITM2C, TPM4, FTH1, H2AJ, IFITM2, H3-3B, TUBA4A, TUBB2A, HMCES, TMEM123, CHMP1B, RAB20, CXXC5, OTULIN, EZR, CCDC107, ZFP36L2, H1-10, UAP1, PPP1CB, FOXP1, HVCN1, BIRC3, NFKBIA
Column: mmc3.xlsx-C6_up_vs_C3-Gene

Genes (181): UBR7, CLIC1, FBXO32, HERC5, ARPC3, TPI1, TFEC, UCP2, IFIT1, CSGALNACT1, ANXA4, BLK, AHNAK, ZNF296, SMAGP, HSP90AB1, TESC, NICOL1, RALGPS2, PGLS, BASP1, SOCS1, RIPOR2, ZBP1, PLAC8, TTC39C, NT5C, EEIG1, CUTA, PBXIP1, TLE5, KYNU, MEF2C, CD70, GMFG, RPS18, PKM, ZBTB38, TXN, TUBB, ECH1, EEF1A1, TAGLN2, RAB31, CD79B, SHMT2, RPLP1, LDHB, TNFRSF13B, LTB, MARCKS, JPT1, PDLIM1, PPP1R14A, ACP5, SH2B2, COX5A, BBC3, FLNB, SP110, BACE2, MYL12A, CSK, CD24, IRF1, APBB1IP, HRK, RASGRP2, HSPA8, RNF141, RPS6, CD40, CHCHD10, CD52, LSP1, CPEB4, BCAS4, MYADM, CAPG, PIM2, POU2F2, IFIT3, BCL3, JCHAIN, RPS8, ZFP36L1, PARVB, S100A10, GAPDH, PTPN6, CORO1A, RPLP0, TNFSF10, RUBCNL, PFN1, GDPD5, CLDND1, CCDC50, SYK, EBI3, EGR1, PIH1D1, SPOCK2, MCOLN2, CD69, ATP5F1E, C11orf96, NCR3, PPP1CA, COTL1, RILPL2, HSP90B1, CD99, MIF, VOPP1, IRF8, CD27, ARPC5, GSN, LIMD2, IFIT2, KLK1, TOR3A, DUS2, SELL, SPRING1, SEL1L3, GLUL, PIM1, GNG3, MIS18BP1, NCOA7, CRIP1, SOD2, TMSB10, FAM107B, RGS19, SEMA4B, FAS, CPNE5, MNDA, PSMB9, SYTL1, POU2AF1, ARPC5L, PPP1CC, NEK6, NAA38, NME2, MYC, SUB1, CTSH, RPS19, H2BC12, DUSP22, GSTK1, CTSC, ARPC1B, RPS2, RAC2, TKT, TMEM154, PSME2, PPA1, TMSB4X, MAP4K1, BIN2, TNFAIP8, PLAAT4, GRHPR, NFKBIA, MRPS6, IER2, ANXA2, CXCR5, CD53, TMEM156, CD82, ENO1, COBLL1, CRACR2B
Column: mmc3.xlsx-C5_up_vs_C6-Gene

Genes (293): PKIG, ZFP36, DUSP4, AKAP13, WDR37, NKG7, GSTP1, GPR18, TRIB1, MAD1L1, JUNB, TACC1, LGALS1, BCL2, SLC38A1, IQSEC1, CYRIA, RRBP1, SLAMF1, RFTN1, INSIG1, AKT2, ETS1, LRRFIP1, EMP3, DBF4, BLVRB, STX11, MID1, PHACTR1, SRGN, HES4, PAG1, LDLRAD4, MICAL1, NUAK2, HLA-DPA1, LILRB1, ARHGDIB, ISG15, WARS1, LGALS8, JAZF1, CHMP1B, CARHSP1, ISCA1, XBP1, PIKFYVE, GABARAPL1, BORCS5, IFITM2, FAM53B, LRRC32, RGS2, WNT10A, EPOR, CARD11, ATF3, SLC25A37, HSPD1, EOLA1, DUSP1, C17orf107, H3-3B, ADARB1, ATAD3B, H2AJ, BACH2, SLC11A1, RASGEF1B, VPS26B, RAB8B, IRAG2, OTULIN, SGK1, H2AZ1, PLEKHA2, RIN3, OASL, RHOC, SLC1A4, IDI1, SH3GL1, SLC7A5, H1-10, TUBA1B, ZNF395, KPNA2, NR4A2, CEMIP2, CLEC2D, CKAP2, DDIT4, IL21R, ITGAX, CD19, CHRNE, SPON2, TNF, SH3TC1, NFKB1, MOB1B, ESYT2, RGCC, ZNF891, VASN, LITAF, EHBP1L1, IL16, SLA, S100A11, NSMCE3, ZAP70, ADAM28, PRNP, CST7, FOS, SOX4, TPM4, SPTBN4, RNF168, CXXC5, NUP133, AIRE, KBTBD8, SKAP1, GPR137B, TUBB2A, MAP1LC3B, NUMBL, TOX2, RTN4R, TAGLN, RANBP2, SPIB, RPS27L, THAP2, OTUD1, ZEB2, AUTS2, B4GALT1, TENT5A, SERF2, ZBTB32, VSIR, ZCCHC2, DRAM1, ABCG1, CHLSN, LGMN, EXOC3, MXI1, ATP5IF1, IL6ST, ID3, HSPE1, HVCN1, FOSB, DUSP2, TTC3, SEMA4D, MCL1, SIT1, CHST15, HEXB, KLF3, BANP, BMP8A, UAP1, PRXL2C, CD164, RHOB, ENC1, PTPN7, CEP170, NGLY1, ARL4D, MAP3K8, HLA-DRB1, SEC61B, LY9, GYPC, CNIH1, FOXP1, PRMT2IP, NUDT16L1, UBASH3B, POLR2A, FAM177A1, BID, LY6E, ST3GAL1, GMNN, TXNDC5, RTP5, TUBA4A, H2AC19, SH2D2A, PTGER4, IFI30, SERTAD3, SYAP1, DEAF1, TERF1, BCL7A, CD79A, NR4A1, ATP1B3, HDAC7, FCRL5, CMPK2, TP53I11, METRNL, ZNF331, CRY2, SLC2A3, TUBA1A, SLCO4A1, SAT1, LILRB2, MAPRE2, CD83, SLC25A29, GFOD1, CDK2AP2, JUN, PPP1CB, HSPB1, CMIP, SYTL3, NFKBIZ, SERTAD1, HMCES, CREM, IQGAP2, NANS, CD74, TSPYL2, GRN, DUSP15, PSAP, FTH1, CCNG2, GNB5, FGFR1, MT-CO1, BAIAP2L1, TUBB6, MYOM2, AREG, NIN, RNF130, CREB5, PGAP1, NR4A3, SERPINB1, CAMK2G, SPATA13, CCDC107, DNMBP, CASP9, ITGB2, ADGRE5, NRP2, PABPC4, TNFRSF1B, ZNF318, CMSS1, GCH1, CD72, LPCAT1, ZNF703, ARL4A, EZR, NDRG4, NAMPT, USP36, POLB, HERPUD1, FOSL2, KLF2, RBKS, BCL6, TGFB1, CAMK2D, SH3BP2, MIDN, CBR1, MT2A, RNF144B, ATXN1, ZNF570, MYLIP
Column: mmc3.xlsx-C6_up_vs_C5-Gene

Paper: PMC10720271
